Source: Rummagene, which extracts columns of genes from supplementary tables. Genes are given as human symbols even where the study used another organism, and not in the table's order.

Genes (1066): LMCD1, LYRM2, KLF9, EEF2, MPZL1, DYNC1I2, FBXO9, MS4A6A, SETBP1, DAPP1, MAP3K12, FKBP5, CHST15, TMEM106B, HYI, NUCB2, ANXA6, CDK1, RNF40, OARD1, BACE2, LDB2, HOOK1, RBMS2, MITF, ECE2, HTATIP2, GMPPB, ZNHIT2, ZNHIT6, PDCD1LG2, DUSP1, RPL15, PRKCE, TMEM176B, TSPAN32, LPCAT4, UBIAD1, ZNF639, CAB39L, SCD5, ELL2, PITPNC1, RBMS1, MLLT1, TGFBR3, GLI3, TNC, CORO2A, BTN2A1, REG3A, SEC62, CA12, UBA5, CAMK2N1, CDC37L1, BRCC3, ABHD5, TMEM121, MMD, FBXL18, ECHDC2, SPCS3, PGK1, MACROH2A1, TSPAN5, PRPS2, HMGA1, IRF1, ERO1B, TPST2, RIT1, HLA-DPB1, TNIK, VAV2, TOM1L2, CCNE1, MGAT4B, MGAT4A, PAK1, LRRC75B, RGS16, NEDD4L, SH3BP1, PRELP, BCL2L1, DGUOK, PLXDC2, SLC16A10, ZYX, ACOX1, SIPA1L1, CXADR, ADAMTS9, UBXN2B, KLF2, HLA-DOA, DEPTOR, RGCC, SPTLC2, NCKAP1L, EIF4EBP2, INSR, CALD1, CYBA, POLR1D, MRPL39, ARSD, IGF1R, HLA-DQA1, CDC42SE1, LMAN1, SLC31A1, REPS2, PYGB, TBC1D22B, SPTAN1, RPAP2, NOS1, MMP15, LANCL2, GNPTAB, BACE1, IFT57, ACO1, SMARCA2, SLC2A4RG, SLC25A15, PLCG1, LMO4, SEC63, CAAP1, GTF3A, SIRAL2, XPO1, ARHGEF2, CTSB, IDH1, STK17B, LIFR, ELP6, HGD, RBM15B, GALNT6, METRN, DNM1L, RNASEL, RPL27A, SLC16A7, SYTL2, TTC17, MGST3, PHLDA3, UEVLD, MMP11, APOL6, KLK12, MTUS1, TLE1, APLP2, FRMD8, FAHD2A, TRIM38, ST3GAL1, CCNG2, GNG7, NOD1, TAGLN, MYLIP, GPHN, TMEM177, FAM162A, SLC27A5, TUSC3, FGFR1, INF2, TMPRSS6, RPS5, PHF10, PEAK1, MPC2, AGTPBP1, HDAC11, BMAL2, PSMA5, SEMA4A, CD36, SLC17A9, DKK3, PECR, PDCD5, SAYSD1, POLR1E, SMARCE1, SLC3A1, ACTR3, PTER, ZNF721, PSPC1, CYBRD1, TCF4, MLYCD, SORL1, RIN2, RAB30, ISYNA1, GADD45GIP1, NSMF, IL7R, ERO1A, MGLL, NR2C1, ADAMTS2, PPP1R9A, AHNAK, PTGDR, LRP6, CCDC186, EPB41L5, LMO2, RALGPS2, MYO9A, RCAN3, PGAP4, LTBP3, LIMA1, IL6ST, POLI, FXYD5, CSNK1G3, TM7SF3, KLKB1, MKNK2, INHBA, ERBB3, KIF1B, EFEMP1, NREP, PLXDC1, EGFR, INTS6, LFNG, TBC1D2B, IKZF5, TXNL1, SKAP2, OAS2, HSPH1, GSE1, WNK1, WLS, ZCCHC10, MYO10, MZB1, SERINC2, KCNK7, RPRD1A, TIMP2, RNF130, ZDHHC13, ABL2, UBA6, PLEKHA2, FERMT1, HS6ST1, CLDN1, PARP8, MXD1, ANK3, TOB2, KIZ, ARHGEF28, CP, JADE1, CDK6, TIPE1, USP16, SDHC, GBP2, COA7, KIF1C, EGLN3, FA2H, MAPK6, TSC22D1, SEC61B, TIMM13, FAM120C, POLB, LDLRAD4, CERS6, RASAL2, AK4, RGL3, IFT22, MTHFD2, RDX, GCNT1, MAP3K8, XPNPEP1, RPL11, PBX1, CD48, SSR3, PTGS1, UBE4B, TESC, CTSS, ASPN, S100A8, ADH1B, TRIO, LONRF1, DCTN5, GOLIM4, ETV5, UCHL5, IFIT2, PARP11, TRIM45, HKDC1, MECOM, HSPB8, COA3, PDK4, ETV6, SERP1, ST6GALNAC4, PHF20, SYNE1, NIP7, PIGR, DAAM1, ITGA1, RWDD1, HOXB3, GNAI1, PDCD2, TMEM223, ZNF331, LGR4, ATP8B1, HMGB2, STX7, KCNJ16, SH3PXD2A, ACTR2, PTPRK, RRBP1, VWF, ESPN, OSBPL11, COPS8, HAX1, ING3, BCL6, ITGB1BP1, APIP, PSEN1, MAP6D1, SEMA7A, USP36, CLMN, TACSTD2, KLF6, ASB8, OSBP2, EHF, STK26, VANGL1, BASP1, ANPEP, OXR1, BANP, GLIPR1, RBP1, TMEM62, PDP1, MAP3K13, TMED2, REPIN1, GULP1, PARM1, PDGFD, RASA3, MXRA7, ELAPOR1, PIK3CA, PXMP4, RALBP1, COQ3, PDZD8, F5, GIMAP6, CAPN15, TFRC, BSPRY, TNIP2, IQGAP2, PTPN13, SMIM14, RIGI, KCNJ15, CYBB, FZD4, PDLIM3, STK3, MCUR1, RHOBTB3, EPN3, TMEM87A, CORO1C, CD82, SRR, HSD17B14, COL11A1, SSBP2, RAB29, DHTKD1, SLC30A1, GNAS, WDR1, CDH11, GPRC5A, RHBDF1, FBXW7, UXS1, SLC5A1, TMED5, KLHDC10, KLF7, COMMD10, PERP, CLN8, ABCA5, TNFRSF10D, TRANK1, DDX54, NDUFAF4, RAB8B, NUP37, SRGAP2, ANTXR1, OSBPL10, RPS13, GATA6, GCLM, CLDND1, FAM111A, WDR37, VEZT, MVK, PPM1D, ANXA1, CLIP4, CNOT6, FOXO3, KDM8, SLCO3A1, TNFAIP8, TBL1XR1, STARD13, CD47, GNG11, WWC1, CDCP1, ADAMTS1, PML, DTX3, DHX8, ANKRD28, NPC1, UQCRB, SUN1, FAM114A1, CCT5, ETS2, FRMD4A, EIF2AK3, BET1L, TPBG, ACTN1, UTRN, TNFSF14, CCDC59, ICA1, HEYL, SAV1, MRPL41, ZNF710, ARMCX3, ELP5, RWDD2A, ZNF124, SMC6, DDX11, TANK, MOXD1, DCAF4, ENO1, MEGF6, PLXNA2, GSTT1, XAF1, C1GALT1, CBL, FOSL2, MFHAS1, SIK2, ZC2HC1A, ASAP1, TKT, FNDC3A, EPN1, DSC2, ANGPTL2, DAPK3, ZC3HAV1, NEBL, RAB3D, PRELID3B, MYEF2, MTERF4, DCN, SLC25A16, SCAMP5, ANKRD10, CLK4, FABP4, MAPK9, ATP6V1D, FRZB, ZCWPW1, ALG5, MRPS22, RASAL1, ZNF862, ASNS, GSTM3, UNC5B, ITGB4, ROR1, SERPINA1, HDLBP, FMO2, CFL1, TOM1L1, ACP6, PPIL2, KLF13, RPS29, CDC23, NLK, TXLNG, SPATS2L, LCP2, OGFOD1, DLC1, OSMR, NHLRC2, MPZL2, NACC2, VIL1, RIPK4, MYH11, MPPED1, ZBTB20, EIF4E2, SLC33A1, PLXNC1, NDUFS7, PHC2, SERPINB1, ERMP1, GPRC5B, CDIP1, SRD5A3, DNAJC12, ZNF532, PDK1, USP6NL, ETS1, MAP1B, DEF8, PGPEP1, JAM3, RAB11FIP3, VPS13A, ABTB2, B3GNT2, ID1, VPS53, HPS6, THBD, STK10, ZWILCH, SMARCD3, PACSIN2, PSMC2, EEF1A1, SEMA6B, IFRD1, PADI1, OAS3, SFXN1, PCF11, MUC13, SFT2D2, SH3BP4, IL6R, BHLHE41, ATG2B, MRPS33, DLG1, ABHD18, IGF1, TXNDC16, NECAP2, LRRC8B, WDR91, EPS8L2, RBM41, FANCF, CLDN18, CMTM6, SP140L, GPRC5C, NEDD9, ZNF706, STK4, THBS1, NFIC, TGFBR1, ZEB1, ARAP3, RCHY1, PHLDA1, GEMIN6, TOLLIP, LMF1, PIGN, CYRIB, ETNK1, TPM3, PPP1R3C, SEMA5A, ATP2A3, BCAT1, MYLK, SOCS7, COLEC12, CNNM3, PLEKHA5, EPB41L4B, DCBLD2, HOMER1, TSPAN12, DNAJC9, NFIX, ESRP1, ARHGAP32, ATP1B3, MOCS2, RASSF4, ATF7IP2, CXCL2, INPP4B, MGP, PAK3, CAMK2G, RBMX, TLR4, SULT1C2, SNX24, GSTA4, P3H2, NFIB, CFTR, ACTA2, CPD, LRFN4, MSL3, CTNNB1, ADAMTS12, INPP5F, ATP2A2, CDS1, FGL2, DUSP8, RSBN1, SOCS3, MCM6, NDUFC1, TRIB1, ITPR1, SLC35A3, BAG2, UGCG, CDC34, EIF2AK2, PRRX1, RAP2B, ADPRM, FNBP1, COL1A2, MFSD6, COQ4, STX11, YAP1, TMEM254, PELI2, MICAL2, ZKSCAN1, RLIM, GPR27, ZNF302, ANP32E, GTF2H3, BPNT1, RASA2, ARRB1, UNC93B1, GIPC2, SPRY1, NCK1, CNIH4, KDM5B, S100A6, OSBPL8, KNOP1, SP110, CLPB, PANX1, CTSC, PRRG4, C1RL, FADS2, DERL1, GATM, MTMR12, EDIL3, SUCLG1, SNCA, EGR1, SLC6A8, SCFD1, TMED3, TMT1A, SLC38A10, MYBBP1A, PTPN3, PELI1, DOCK9, DPYSL3, ACTB, STAT1, ACTR6, TSC22D3, NETO2, LAMA3, LUM, NME7, PDLIM5, SLC25A37, FNDC3B, TMEM143, CHORDC1, PCM1, ABCG1, PGAP6, IGF2BP2, RNF24, TMED10, ACKR3, ITGB8, CIRBP, PRKD2, SPSB1, FAN1, FNTB, XYLT1, GALNT2, JUND, LAMC3, DDR2, SASH1, TPM2, TWSG1, ERN1, PLK3, MBP, PTAFR, ZNF281, MTMR10, RPL34, EMP1, MAN2A1, RAB11FIP1, SEC61A1, CD2AP, GALNT7, LMBRD1, ZFX, KRT19, DYM, LRP10, CCND2, FBXO22, MYL9, SLC2A8, RHOF, THNSL2, PFKFB1, ATF5, ADAP2, MAP4K4, RNF138, TUBGCP4, SEZ6L2, DCAF10, CXCL14, STK11, LRP5, ARPC5L, MATN2, RAB40C, TGIF1, QPRT, CYTH3, CCDC25, TNS4, FDX1, IPO5, STEAP4, ITGA2, CAMK1D, PLA2R1, DNAJC15, TCF21, CISH, ATR, FBN1, ZNF395, DNAJA4, COL14A1, DHRS12, CHRNB2, GNA13, USP6, DNALI1, SGCB, RBMS3, RGS5, CDC50B, FBXO2, PLEKHB2, RSL24D1, ARSA, RPS6, SKIL, RALA, CRTAP, TBC1D8, ABHD2, IFIT3, TES, ASPH, NPL, CYB5R4, BORCS6, SLCO4A1, LIMCH1, WDR44, PMEPA1, COX5A, UPF3B, XBP1, TRIM46, WDR13, DNAJC4, CAPN1, CDC42BPA, CASK, CLDN11, DUSP4, MKNK1, SLC1A4, SEMA6A, EPB41L2, SLC22A5, LARP6, ADAM28, NR1D2, REV3L, QDPR, RPL13, CIT, SSR1, MAST4, MRPL2, NABP1, MPC1, ALS2CL, HBEGF, FSTL1, RNF38, YIPF4, MSN, GLT8D2, PPP1R12B, COLGALT1, SLC20A1, CD5, ARHGAP1, RPL4, SOAT1, RIOK3, S100A10, RALGAPA1, ZC3H14, TMEM120B, MAGI1, RASGRP3, LTBP2, EXD2, TRAF1, RPL14, TNFSF15, DHRS9, QSOX1, ARHGAP26, DMXL1, SLC37A1, ZMYND8, KLK7, GALNT12, ANGEL1, PDPN, PNMA3, ACSL5, ATXN7, PTBP3, LRRFIP1, GPN2, RBM47, ALPK1, APPL1, PPP6C, UFL1, CCDC85C, GALNT10, TCAF1, PON2, SCAND1, QRSL1, SPINT1, SERPINE2, ADAM17, DERL2, GSDMB, YARS1, BLVRA, CSGALNACT2, UBE2J1, TMEM106C, SECISBP2, TMEM204, LACTB2, SMURF1, C7, SYT13, CALU, GAREM1, SLIT2, NTN1, SFRP1, HIPK2, KMT2D, PCDH17, IL17RB, EDN1, MBOAT2, STRBP, LRCH1, DGKZ, CITED2, HIVEP2, FOLR2, EVL, PSAT1, FLRT3, RFX1, PTP4A1, SPATS2, GABBR1, AGR2, BDH2, ITPR3, CYP3A5, BUB3, TMCC1, PPP2R2D, TRAFD1, ANGPTL4, SYT11, LPP, ATG16L1, CEP68, PLSCR1, SLC44A1, PPP1R16B, RNF146, SRPRB, SLC12A2, PCCA, INPP4A, ERN2, ANKH, TCTN2, RCL1, SMURF2, FKBP14, PDGFC, GAPDH, SPON1, TMPRSS3, BARD1, CNPY4, TRAK1, MSRA, KLF15, NFE2L3, CHST11, BMPR2, RCOR1, STAT2, PSMA3, PYROXD1, ASRGL1, PALMD, BIRC3, TIAM2, EMP2, CPM, TACC1, LMNA, MRS2, SLC39A8, NDC1, SATB1, CSTB, EVA1B, CD53, EBP, TMOD3, CELF2, USP13, SLC25A36, CDC42EP3, GPX2, ABCC3, TNIP1, SHC3, KDM3A, LPXN, NSMCE4A
Column: pone.0289561.s003.xlsx-Table_S2-Table_S2_List_of_identified_DEGs_by_meta-analysis

Genes (64): IGF1R, RIPK4, ALPK1, MKNK2, PRKCE, CLK4, MAP3K12, TGFBR3, MAP3K8, MMD, ERN1, CAMK2G, MAP4K4, STK4, FGFR1, MAPK9, EIF2AK3, ABL2, STK10, EFEMP1, RIOK3, STK11, STK3, ERN2, STK26, EIF2AK2, WNK1, PAK3, PDK1, TNIK, MAP3K13, MAPK6, INSR, PDK4, EGFR, TRIO, BMPR2, PRKD2, TGFBR1, CDK1, CAMK1D, STK17B, MYLK, CDC42BPA, SIK2, ATR, MKNK1, CIT, NLK, MAST4, PLK3, PPM1D, PEAK1, CASK, HTATIP2, ERBB3, DDR2, CSNK1G3, DAPK3, CDK6, HIPK2, PIK3CA, PAK1, RNASEL
Column: pone.0289561.s005.xlsx-Table_S4-Table_S4_List_of_identified_PKs_among_DEGs_by_GSEA_database

Genes (1065): UBE4B, ITGA1, LGR4, SH3BP1, YIPF4, GSTM3, VIL1, EEF2, IKZF5, BCL6, CLDN1, ANGPTL4, MAGI1, TMOD3, CCND2, ICA1, EBP, TRIO, FBXO2, ACTN1, RALGAPA1, TPBG, PHF20, EIF4E2, RAB3D, PLK3, MBOAT2, RSL24D1, RCHY1, INTS6, UEVLD, UNC93B1, GALNT12, RHOBTB3, ESPN, DYM, SLIT2, BRCC3, TFRC, TMEM176B, RWDD1, LIFR, NHLRC2, BHLHE41, SHC3, RAB11FIP3, RALA, GLIPR1, STK26, MACROH2A1, PERP, PSMA3, NR1D2, PALMD, STARD13, ITGA2, ADH1B, COL1A2, SERP1, TRIB1, MRPS22, RBMS3, NPL, CALU, CCDC25, ACTA2, PPP2R2D, CD2AP, PDP1, CAPN15, RIN2, INPP4B, UFL1, ARPC5L, WDR37, FBXL18, ALS2CL, BCL2L1, KLKB1, NDUFC1, NCKAP1L, MAPK6, PDCD1LG2, MYO10, TCAF1, FABP4, ZNF331, CD53, EIF2AK2, GALNT6, RBM47, SLC22A5, INHBA, CLIP4, SMURF1, FKBP14, MXRA7, LAMA3, SH3BP4, RASAL2, SRGAP2, SNX24, APOL6, STAT2, PCDH17, KIF1C, HDLBP, FBXO9, INF2, PXMP4, MGAT4B, CD5, PPP6C, SPTLC2, SAV1, ETNK1, DGKZ, PRKCE, HIVEP2, ARHGAP32, USP36, MCUR1, ST6GALNAC4, PIGN, PECR, CCDC85C, CDC50B, NEBL, RPS29, BET1L, PHF10, ITGB1BP1, POLR1D, PHLDA3, DYNC1I2, TOB2, ACTB, MSN, VWF, EMP2, MLYCD, SERPINA1, TCF21, TXNL1, NTN1, DNM1L, GNG7, TSC22D1, TNIK, NME7, RPRD1A, VPS13A, TRAK1, SYT13, GPX2, RRBP1, RBM15B, SPTAN1, HPS6, COPS8, RNF40, RSBN1, LANCL2, BIRC3, MYLIP, TMCC1, MRPS33, ECE2, HOXB3, RLIM, ZNF124, FNTB, EPB41L4B, ATF5, BDH2, COL14A1, SLCO4A1, TMED5, RGS5, HIPK2, RBMS1, FSTL1, SLC25A15, ETV6, KRT19, DSC2, SRPRB, CAAP1, UBA6, KLF15, DMXL1, RPS5, NPC1, S100A8, ELP6, APPL1, ZCWPW1, ABHD5, SAYSD1, QSOX1, SLCO3A1, TUSC3, MAP3K8, DLG1, ZNF395, PACSIN2, GPRC5B, TOLLIP, TOM1L2, KCNK7, SKIL, EHF, TMED10, GATM, TSPAN5, CD82, ABHD18, PRRX1, CCNG2, MLLT1, EVL, MOCS2, GAPDH, MRPL2, CFTR, SLC33A1, OXR1, SLC31A1, CLN8, ATG2B, DGUOK, RPL27A, ASNS, PTPRK, LRRC75B, BMAL2, PDZD8, TACC1, TMEM121, PLXNC1, PRPS2, PTPN3, MRPL39, MTERF4, IFT22, TESC, RIT1, TMEM204, MTUS1, PELI1, ENO1, MAP3K12, BMPR2, CASK, TNFRSF10D, PTP4A1, RPS6, ZFX, RPL34, SMARCE1, ZC2HC1A, PAK1, TRANK1, SYNE1, BASP1, HSD17B14, CALD1, CNNM3, CMTM6, KIF1B, MAST4, GADD45GIP1, RNF24, STAT1, MKNK2, LRFN4, PHLDA1, GSTA4, SPATS2L, CIRBP, ETS2, PARP11, FOLR2, DERL2, ZNHIT6, UBIAD1, SYTL2, SEC61A1, XYLT1, GALNT2, PLXDC2, CDC34, MBP, NEDD9, ATG16L1, IQGAP2, POLR1E, MAP3K13, RIPK4, CYBB, ZNF532, VANGL1, ANPEP, PLXNA2, RAP2B, GLI3, SLC16A10, BACE1, PAK3, AGR2, PSMA5, SCD5, TBL1XR1, TBC1D8, REPS2, EXD2, ITPR3, TMEM87A, WNK1, BANP, GBP2, SLC37A1, ANGPTL2, TMED2, ARHGEF2, LMCD1, REG3A, ITGB8, GPRC5C, IGF2BP2, TMEM254, TCF4, RBP1, PLA2R1, HMGA1, LACTB2, SOCS3, DHRS12, FADS2, F5, MICAL2, ELP5, SLC25A16, ADAP2, RNF38, RBMS2, RDX, ALPK1, STEAP4, TPST2, EDIL3, CHST11, APIP, B3GNT2, MAP4K4, WDR1, ZC3HAV1, HOMER1, TRIM46, SLC1A4, TXLNG, SLC16A7, NUCB2, CNIH4, THBS1, BTN2A1, CD47, SLC6A8, PELI2, PTGS1, RNF138, UBA5, DDX11, SERPINB1, TNFAIP8, SMC6, TAGLN, SLC17A9, KDM3A, CAPN1, HSPB8, NDUFAF4, FZD4, FAM111A, POLB, EPN1, MPC1, SMARCD3, CXCL2, YAP1, SP140L, ATR, SLC2A4RG, COLEC12, TNFSF14, WWC1, VEZT, ISYNA1, LDB2, GNAS, REV3L, SSBP2, SP110, ARRB1, BORCS6, PTBP3, LARP6, MYO9A, EPB41L5, FDX1, SEMA7A, MGP, COLGALT1, ATP1B3, FA2H, LMNA, SLC30A1, SERINC2, GALNT10, HKDC1, ARSA, RBM41, ITGB4, MS4A6A, LMO4, GPR27, PRELP, HDAC11, LPCAT4, TGFBR1, PPP1R16B, HLA-DOA, RNF130, MPPED1, PGK1, SPRY1, SLC5A1, GSDMB, SUCLG1, DNAJC15, PLEKHA5, CP, MZB1, RAB40C, COQ4, ZNF862, IGF1R, CIT, TRIM45, TMEM120B, KDM8, LRRC8B, LMAN1, BPNT1, SPSB1, SORL1, AGTPBP1, CDS1, POLI, C1GALT1, ACO1, UBE2J1, MXD1, CDC42EP3, TTC17, ESRP1, RPL15, GMPPB, GNAI1, LTBP3, ASPH, TMEM106C, PRELID3B, CTSB, PDLIM5, DCTN5, FBXO22, UCHL5, CORO2A, TPM2, IRF1, CNPY4, FXYD5, UTRN, FNDC3A, NFE2L3, ZYX, TIMM13, STK10, CTSS, USP6, SULT1C2, METRN, CDK6, SFT2D2, TNS4, RCOR1, GEMIN6, OARD1, NOS1, DNAJA4, UBXN2B, EIF4EBP2, SGCB, SEMA6B, DNAJC12, CAMK2G, GALNT7, MGAT4A, CDK1, LTBP2, LCP2, PGAP4, DEPTOR, TRAFD1, MSL3, SLC35A3, GCLM, PCF11, SLC25A37, INSR, COMMD10, PPM1D, TBC1D2B, PDGFD, ANKH, NABP1, USP6NL, GIPC2, TMT1A, CYB5R4, RAB11FIP1, PDCD2, TMPRSS6, CTSC, SETBP1, ANTXR1, ADAMTS1, MAP6D1, PLEKHB2, STRBP, PDGFC, IDH1, GCNT1, THBD, RASGRP3, FRZB, CD48, IL6ST, LYRM2, BARD1, NIP7, ABCG1, DOCK9, TOM1L1, PHC2, RALBP1, GSTT1, SOAT1, MYLK, NECAP2, RPS13, FMO2, SLC3A1, KLK7, DHTKD1, TIAM2, DCAF4, XBP1, EGLN3, TM7SF3, APLP2, S100A6, CD36, DCN, IL6R, ACSL5, RAB30, RIGI, FRMD4A, CCNE1, ACKR3, FRMD8, ETV5, CYP3A5, TES, ABCA5, SSR3, ERMP1, EEF1A1, GOLIM4, CYBA, FAM120C, CISH, HEYL, WDR13, DNALI1, DUSP8, DUSP1, ATP8B1, USP13, TUBGCP4, GIMAP6, HOOK1, HMGB2, COX5A, WDR91, EIF2AK3, CYBRD1, ERO1A, PARM1, SLC44A1, CHST15, C7, MRPL41, TMEM177, TRAF1, CAMK2N1, FLRT3, SH3PXD2A, RIOK3, ACP6, TBC1D22B, DKK3, TMEM223, TSC22D3, PGAP6, CYRIB, DUSP4, ROR1, GULP1, MPC2, GAREM1, IL17RB, CHRNB2, TNC, CLMN, ABHD2, JAM3, LRCH1, KLF7, SDHC, FNDC3B, TMED3, OGFOD1, ATP2A3, NEDD4L, EPS8L2, MSRA, DHX8, ZC3H14, ELAPOR1, SERPINE2, FGFR1, ZNF281, MTMR10, PSMC2, GTF3A, SOCS7, BAG2, STK3, ADPRM, SFRP1, ZNF706, JADE1, AHNAK, RPL14, PDLIM3, PDK4, LUM, GNA13, OAS3, SIRAL2, RCAN3, ST3GAL1, OAS2, CSGALNACT2, TMEM106B, NFIC, PRRG4, ITPR1, PLSCR1, UPF3B, NACC2, NSMF, MTHFD2, SLC39A8, QDPR, HAX1, PCM1, EPN3, ASB8, CFL1, CSTB, GLT8D2, XPNPEP1, SKAP2, ERO1B, PARP8, LPP, HGD, GNPTAB, SLC25A36, ANK3, CDC42SE1, ZNF639, RPL13, CDC23, KDM5B, SEZ6L2, SYT11, MCM6, DNAJC4, ZNF721, ZEB1, CCDC186, LRP6, PGPEP1, ZBTB20, SEC62, ADAMTS9, PIK3CA, PTAFR, MVK, EMP1, NSMCE4A, MPZL2, PDK1, NFIB, FGL2, GPHN, DCAF10, QRSL1, PYGB, REPIN1, HLA-DPB1, PFKFB1, ZCCHC10, TLR4, SPATS2, MKNK1, CAMK1D, CLK4, RNASEL, SMURF2, SLC27A5, PADI1, OSBPL8, ABL2, SPINT1, TMEM143, MITF, LRRFIP1, STX7, NDC1, RASAL1, OSBP2, VAV2, MAN2A1, CCT5, MGST3, LFNG, LONRF1, TPM3, CBL, PSEN1, CERS6, COQ3, SPON1, RHOF, CPD, PPP1R3C, PDPN, TXNDC16, PDCD5, ACTR6, PLEKHA2, SEMA5A, TSPAN12, RNF146, ANGEL1, ACTR3, FKBP5, DDR2, PLXDC1, FAHD2A, NUP37, HTATIP2, TIPE1, IFRD1, PPP1R12B, BUB3, RASA3, PLCG1, PML, ETS1, KLF13, RASA2, ZNF710, ADAMTS12, ECHDC2, OSMR, MGLL, MMP15, COL11A1, BSPRY, ACOX1, DDX54, FERMT1, S100A10, KLK12, ANXA1, PNMA3, ACTR2, TSPAN32, ANXA6, STX11, LMO2, BLVRA, EDN1, TNFSF15, GATA6, ARHGAP26, OSBPL10, RPL11, SUN1, CDC42BPA, TGIF1, LMBRD1, TGFBR3, KLF9, PPIL2, SSR1, GABBR1, SCFD1, HS6ST1, PTER, KNOP1, NR2C1, ARMCX3, SEC61B, ANKRD10, UXS1, FNBP1, CCDC59, ZWILCH, MECOM, NOD1, GTF2H3, ATF7IP2, ASPN, ERN1, RHBDF1, TACSTD2, EVA1B, DAPK3, CNOT6, CDC37L1, ATP2A2, IL7R, RASSF4, TWSG1, RAB29, WDR44, LIMCH1, ADAM17, ELL2, P3H2, ARHGAP1, ABTB2, KLF6, SLC2A8, ATP6V1D, MFHAS1, LAMC3, SEMA6A, ARAP3, QPRT, RGS16, MAPK9, CDH11, SPCS3, UNC5B, CPM, UGCG, XPO1, DCBLD2, PMEPA1, MMD, RFX1, ERN2, USP16, SCAMP5, PANX1, PPP1R9A, SIK2, FBN1, TCTN2, HSPH1, RWDD2A, TNIP1, YARS1, KCNJ15, RCL1, NETO2, MRS2, CA12, STK11, FOXO3, GPRC5A, ANP32E, CSNK1G3, NDUFS7, PSAT1, TNIP2, SLC38A10, FBXW7, ADAM28, GSE1, IFIT2, PRKD2, HBEGF, DAAM1, DNAJC9, SCAND1, CTNNB1, ALG5, PYROXD1, CLPB, CYTH3, AK4, MMP11, BACE2, SRD5A3, MPZL1, ARHGEF28, COA7, TRIM38, CLDN11, RALGPS2, TLE1, ZNF302, JUND, SEMA4A, PTGDR, KMT2D, RGCC, CLDND1, MEGF6, SNCA, RPL4, COA3, ZKSCAN1, CRTAP, FAN1, ASAP1, RBMX, NFIX, GNG11, MYEF2, TANK, EPB41L2, FANCF, BCAT1, SLC12A2, DEF8, SIPA1L1, WLS, MATN2, LMF1, IPO5, ADAMTS2, MOXD1, KIZ, DERL1, INPP4A, GPN2, DTX3, SECISBP2, OSBPL11, CORO1C, MYL9, THNSL2, CELF2, UQCRB, CDIP1, KLF2, CDCP1, KLHDC10, ZDHHC13, HLA-DQA1, VPS53, ZMYND8, LIMA1, CXCL14, NCK1, ANKRD28, IFT57, EGR1, TIMP2, PEAK1, PSPC1, DPYSL3, EFEMP1, SMIM14, PTPN13, TKT, XAF1, FAM114A1, MAP1B, ATXN7, ASRGL1, FOSL2, RAB8B, SLC20A1, HYI, CAB39L, MYBBP1A, STK4, MFSD6, LRP10, CHORDC1, CXADR, CLDN18, C1RL, LDLRAD4, SMARCA2, STK17B, SATB1, RPAP2, IGF1, NLK, TMPRSS3, SFXN1, DHRS9, DLC1, LRP5, CEP68, PCCA, IFIT3, MYH11, RGL3, PBX1, MTMR12, ARSD, ING3, KCNJ16, INPP5F, EGFR, MUC13, ZNHIT2, LPXN, ERBB3, PIGR, SASH1, PON2, ABCC3, CITED2, TMEM62, NREP, SRR, PITPNC1, DAPP1, FAM162A, SEC63
Column: pone.0289561.s009.xlsx-Table_S8-Unnamed_1

Genes (11): MKNK2, INSR, PDK4, CDC42BPA, NLK, PIK3CA, EGFR, TNIK, PLK3, ALPK1, RIPK4
Column: pone.0289561.s011.xlsx-Table_S10-Table_S10_List_of_PKs_belonging_to_the_turquoise_module

Genes (79): FABP4, FSTL1, CDC34, DYM, PIGN, PRRG4, MMP15, MCUR1, PLSCR1, GALNT12, MAPK9, USP13, RHBDF1, LONRF1, MLYCD, EVL, EEF2, WDR44, DMXL1, DEF8, RAB11FIP1, MTERF4, ETS1, DDX11, FNBP1, RSL24D1, COQ4, FAM162A, SERP1, CAPN1, EPB41L2, DGUOK, EMP1, IGF1R, CYBRD1, SPRY1, RNASEL, LDLRAD4, GALNT7, FKBP5, ADPRM, PON2, TES, BUB3, FOLR2, TOM1L2, ATG16L1, RAB11FIP3, RALA, SLC30A1, CCNE1, RIN2, FMO2, RIGI, HSD17B14, PDK1, DAPP1, PANX1, C1RL, CTSC, EFEMP1, ASPH, SASH1, UPF3B, RPS5, GMPPB, DERL2, ABCC3, RCOR1, LTBP3, GULP1, MTUS1, ALS2CL, FBXL18, NEDD4L, CELF2, ELP5, TCAF1, ACTN1
Column: pone.0289561.s012.xlsx-Table_S11-Unnamed_1

Paper: PMC10849254
